Gene lists read by software from the paper's tables and supplementary files (Rummagene). Names were converted to human gene symbols, whatever the organism studied; row order is not kept.

Genes (186): PRKD3, PLCH2, SLC25A46, ARL15, SLC35B2, NDUFAF1, NEK7, ANKRD2, BRSK2, SULT6B1, FPGS, SLC29A1, PLK3, LRRN2, ZDHHC16, TMBIM1, KIF2C, NTRK3, AFF1, SPAG9, RRP12, MST1, TCTA, PANK4, PPIP5K1, UBA7, HOGA1, GALNT18, UPRT, OSGIN1, OIP5, SLC45A3, LGR6, NFKBIE, NR5A2, MCC, ADIPOQ, TMEM63B, SFRP5, SPINK1, SLC27A4, FAM120A, KIAA1191, NICN1, SLC5A11, SERP1, NANP, ARPC2, UBTD1, PRPF38B, PHF2, RUFY4, SIMC1, MEGF10, BTBD19, RNF220, COQ4, TMEM151B, SMARCA2, DPYD, GUCY1A1, AVPI1, ADORA1, GOT1, DRC5, PRRC1, NUDT9, CACNA1C, CDK9, RIT2, BCL6, CRYZ, LHX8, ARHGAP17, SH2D3C, NFIC, MRPL14, ST6GAL1, TYW3, SELENOT, PI4K2A, PCGF3, MYOG, NDUFAF7, MORN4, HRH2, IP6K1, CEPT1, PTCH2, CAPN11, MARVELD1, KLHL8, ZFYVE27, MGA, EEIG2, DENND2D, NECAB2, AMT, RPS8, DAG1, HEPH, SLC1A3, MOB2, NFATC3, CEBPZOS, GPSM2, NPY2R, ZDHHC4, SPTLC2, EXOSC1, FPGT, TRUB2, TOR2A, MMS19, TCF7L2, CERT1, ABCB7, PTRH1, NUCKS1, DNAJC1, NUSAP1, HSP90AB1, ANKRD31, TYRO3, MYBPH, STXBP3, FBLN5, PNKD, FKBP1B, ZDHHC15, CERCAM, SLC11A1, PER2, SVIL, CEBPZ, AKNAD1, SLC49A3, PGAM1, SLC44A5, GPR119, CTXN3, CATIP, GOLGA7B, HMGCR, ESRP2, MLLT10, EIF2AK2, BSN, GRID2IP, CNTLN, SLC41A1, WDR36, CPLX2, HPSE2, TEX47, TMEM53, UTP18, PPFIA4, ERICH3, ISM2, MED18, DUSP8, WDFY3, MAP1A, CRTAC1, MDM4, ELK4, MBTD1, RAB29, CDKAL1, THOC3, MAP9, URM1, TC2N, TNS1, EDA2R, HENMT1, SST, RTF1, DYNLT4, AAMP, TSC22D2, EIF2A, CDHR4, CNNM1, INKA1
Column: 12862_2020_1674_MOESM4_ESM.xlsx-Calypte-gene_name
Caption: Our most reproductively-isolated species pair, Calypte had the highest average FST (Calypte, FST = 0.3**2**)  Additional file 4: Supplemental Table 2. List of genes associated with top 1% FST windows determined using genome annotation of Anna’s Hummingbird from Rhie et al. 2020 [74]

Genes (99): PGGT1B, CHST4, NPM1, HCN1, AP1G1, KCNN2, INSYN2B, MBTD1, MAN2A1, LUC7L3, GPR78, TLX3, ANKRD40, EPN3, ABCC3, GAK, GAS1, FHL3, WDR36, ZFHX3, RGS12, REEP5, PCTP, MMD, CAMK4, TOB1, SPATA20, EPB41L4A, DHODH, MEGF10, PHLPP2, HMMR, RANBP17, ATXN1L, FOXI1, DCP2, CA10, SLC12A2, TMEM271, SH3TC1, MCC, MAT2B, LCP2, SRP19, GABRP, YTHDC2, ETF1, UTP11, HMX1, TRIM36, LRPAP1, SLU7, WFIKKN2, PTTG1, UTP18, BARX2, PHAX, APC, ATP10B, CTXN3, C1QTNF3, ABCA1, NUDCD2, PRDM10, NIPSNAP3A, DHX38, TAT, RASSF7, KCNMB1, MSANTD1, SPAG9, LRRC2, RAI14, PRRC1, RAD23B, ABLIM2, KCNIP1, POU3F1, SPDL1, GRIK3, TMEM100, RNF38, DOK7, APLP2, IST1, DOCK2, CPT1A, ANKFN1, SLC25A46, HTT, HLF, CACNA1G, SORCS2, TMEM38B, ZNF821, MARVELD3, FBXW11, ADRA2C, PIGG
Column: 12862_2020_1674_MOESM4_ESM.xlsx-Archilochus-gene_name

Genes (121): KCNN2, FN3KRP, ADAT2, PGGT1B, KLF4, HINT1, ZC2HC1B, NVL, AGTPBP1, SLC12A2, PJA2, DEGS1, PPIP5K2, PIK3C2B, FBN2, SLCO4C1, MAN2A1, LGR6, FBXO28, PLEKHA6, ISL1, NAA35, AOPEP, PARP8, CPLX1, ZNF750, RIOK2, CACNA1S, TLE1, RAI14, PEX3, WDR45B, MSN, SLC27A6, PTPN7, CDC42SE2, ELF3, FAM174A, SLC25A46, CAPSL, ITGA2, MDM4, ENAH, SRP9, TRIM36, LYRM7, TRABD2A, TTC1, KCNC2, ROR2, EMB, WDR36, FBXL17, ACBD3, CAMK4, EPB41L4A, FER, LTV1, CCDC107, FN3K, TBCD, NTRK2, GMDS, ST8SIA4, GIN1, ARL15, ANKFN1, PIGG, PWWP2A, FUCA2, FEM1C, VTA1, CCDC112, PAM, REEP5, KCNIP1, SRP19, SPEF2, GPR37L1, MIXL1, FOXC1, MCC, TMEM100, SDE2, SHB, APC, LRRN2, INSRR, DTD1, GAK, RAB40B, ARL8A, WDR26, PCGF3, NUDT12, LEFTY1, PLAGL1, LIN9, TMEM63A, HCN1, YTHDC2, KIF21B, PCTP, VGLL3, PHACTR2, NMBR, C1QTNF3, PHAX, ADRA1B, GJE1, STARD4, NDUFS4, CNIH4, EFNA5, IL7R, PPP1R15B, GABRP, AIG1, ABCA1, DCP2, NIPSNAP3A
Column: 12862_2020_1674_MOESM4_ESM.xlsx-Selasphorus-gene_name

Paper: PMC7469328
